Paper: PMC1375233
Source: Rummagene, which extracts columns of genes from supplementary tables. Genes are given as human symbols even where the study used another organism, and not in the table's order.

Column: nek010.nxml-Table_1-huTLR
Caption: (3,7). The recognition is then followed by TLR-specific signaling and corresponding cellular immune response (**Table 1**)  Human TLRs and their adaptersTLR1TLR2TLR3TLR4TLR5TLR6TLR7TLR8TLR9
Genes (9): TLR6, TLR2, TLR7, TLR1, TLR5, TLR3, TLR8, TLR9, TLR4
